Paper: PMC9677402
Gene lists read by software from the paper's tables and supplementary files (Rummagene). Names were converted to human gene symbols, whatever the organism studied; row order is not kept.

Column: VMS3-8-2297.nxml--Antibody
Caption: Specimens were adjusted to a density of 1 × 10 (Glumac & LeBeau, **2**)  Antibodies, sources and antigen specificities used for flow cytometryCD44CD133CD45CD90CD34
Genes (5): CD34 CD44 PROM1 PTPRC THY1
